Paper: PMC5946108
Gene lists read by software from the paper's tables and supplementary files (Rummagene). Names were converted to human gene symbols, whatever the organism studied; row order is not kept.

Column: cells-07-00031.nxml--Gene_Symbol
Caption: **Table 2**  Top 20 most upregulated DEGs in shRBC RNA-seq analysisMT-ND2MICU1TFPI2ORC2Art2aSLIT3DLG2PDZD2SYT14PGM2GNASTRADDTBX5MUC2FUT9SGK2SHANK3SPDEFMORC3SNX14
Genes (19): DLG2, FUT9, GNAS, MICU1, MORC3, MT-ND2, MUC2, ORC2, PDZD2, PGM2, SGK2, SHANK3, SLIT3, SNX14, SPDEF, SYT14, TBX5, TFPI2, TRADD
